Paper: PMC3917315
Source: Rummagene, which extracts columns of genes from supplementary tables. Genes are given as human symbols even where the study used another organism, and not in the table's order.

Column: v1.xml-Table_1-Gene
Genes (12): ANKRD11 APC2 ATM E2F7 FOXO3 MAPK15 NUMB PIK3R1 RAD17 RICTOR SKP2 WWOX
